Paper: PMC10981272
Source: Rummagene, which extracts columns of genes from supplementary tables. Genes are given as human symbols even where the study used another organism, and not in the table's order.

Column: fimmu-15-1355315.nxml-Table_1-Gene
Genes (7): CD163 FCGR1A FCGR2A FCGR2B FCGR3A FCGR3B FCGRT
